Gene lists read by software from the paper's tables and supplementary files (Rummagene). Names were converted to human gene symbols, whatever the organism studied; row order is not kept.

Genes (10): F2, ATP5PF, RPS5, F8, F5, F10, F9, F3, PSMD1, F7
Column: 12909_2025_Article_7000.nxml-Table_1-P

Paper: PMC11951727
